Paper: PMC7724826
Source: Rummagene, which extracts columns of genes from supplementary tables. Genes are given as human symbols even where the study used another organism, and not in the table's order.

Column: 12876_2020_1556_MOESM3_ESM.docx-0-Gene_Symbol
Caption: The mRNA expression levels of BRIP1, DIAPH**3**  Additional file 3: Table 2. The following primers were used for the qRT-PCR method
Genes (5): WDHD1, MCM8, GAPDH, BRIP1, DIAPH3

Column: 12876_2020_Article_1556.nxml--Gene_symbol
Caption: Survival analysis using **1**  Survival analysis using the TCGA RNA-Seq datasetBRIP1DIAPH3MCM8MKI67RAD51AP1WDHD1
Genes (6): DIAPH3, WDHD1, MKI67, MCM8, RAD51AP1, BRIP1

Column: 12876_2020_1556_MOESM1_ESM.docx-0-Gene_Symbol
Caption: Microarray data analysis showed that several genes were upregulated after adding CCCM from Capan-**1**  Additional file 1: Table 1. Selected probe sets by gene expression analysis of fibroblasts with and without pancreatic CCCM stimulation
Genes (143): PDCD1LG2, MICALL1, PDGFD, GTSE1, FGD6, BCL2L11, CEP128, SLC8A1, HTR2B, RUNX1T1, ANGPTL2, SHCBP1, ZCCHC24, ADAMTS6, CCN1, NCAPG2, BRIP1, TSPAN13, TUBB6, MYOCD, MAN1A1, RPS15A, SPACA9, COL24A1, POLQ, RNASEH2A, PCDH18, TPM1, AURKA, TRIP13, CREBRF, FBXO3, NCAPG, CMTM8, TYMS, N4BP2L1, SKA3, S1PR5, ESCO2, PRCD, FSTL3, BRCA2, OIP5, CASP1, DDIAS, BIRC5, UHRF1, RTP4, TRIL, FAXDC2, DIAPH3, MARCHF4, TCF19, CDK1, BUB1, IL11, AKR1B10, GSTCD, C16orf46, CDC6, ARMC9, RFC3, FIRRM, COQ8A, ROBO4, PARPBP, BRCA1, PIK3IP1, FAM117B, ZWINT, C5orf34, WDHD1, EXO1, TMT1A, TENM2, SMPDL3A, FANCD2, PSMC3IP, SLC2A12, CEP68, MTUS1, MCM8, SPAG5, FANCI, TSPAN2, PCLAF, RPS29, VASH2, CCNA2, SPRY1, SLC8B1, CENPN, PGK1, STC1, FEN1, CHAC2, S1PR3, MCM4, NR0B1, PRIM1, SKA1, MKI67, NLRP1, RRM2, TUBG1, CCNG2, PLAU, NF2, RAB3B, PPP1R13L, STX3, CDH4, EBF4, ESPL1, AGBL2, RRM1, ASAP3, CNTRL, ANLN, SLC27A3, CELF6, KLHL24, MELK, CCNE2, ID3, PVR, SLC40A1, RASSF5, RAD51AP1, ZNF423, TRAPPC6A, GBP1, UBE2T, CENPU, DTL, CKAP2L, SMTN, SVIL, CDK2, DUSP1, MAD2L1, CD84, CDCA5

Column: 12876_2020_1556_MOESM5_ESM.docx-0-NFs_1
Caption: examined the gene expression between NFs and PFs stimulated by tumor cells (Additional file **5**)  Additional file 5: Table 4. Selected probe sets by gene expression analysis of fibroblasts (NFs and PFs) with pancreatic CCCM stimulation
Genes (40): SLC2A1, UBE2T, HDIP1, FABP5, CLEC7A, SLC6A15, SPAG4, ARL5B, MEX3A, LAMC2, VPS36, ANGPTL4, RABEPK, PLEK2, GAL, ERO1A, LIF, IL32, PDCD1LG2, STYK1, POU2F2, CENPK, FGD6, FUS, CD24, C7, SNCA, BNIP3, TNC, HAS2, GABRA2, OTULINL, HBEGF, CDH6, SPOCK3, FAM241B, MT1G, CHAC2, GATM, CKAP2L

Column: 12876_2020_1556_MOESM5_ESM.docx-0-PFs_1
Genes (44): ADAMTSL1, KRTAP1-5, CNTN1, MT1HL1, PVR, SLC24A3, TUBG1, FILIP1, HAS2, CDH4, OXTR, ULBP2, CRLF1, ACTG2, PDCD1LG2, CNN1, OR7E24, CENPV, CKAP2L, CENPK, CENPN, AKR1E2, SERPINB7, FGF1, FGD6, NF2, PLAUR, CDH6, RNF144B, GLIPR1, FIBCD1, HIVEP3, ZNF442, ACOT7, ATP2A3, IL32, SORBS2, SHANK2, CPM, IGF2BP1, TSPAN13, UBE2T, DIAPH3, CLDN14
